Source: Rummagene, which extracts columns of genes from supplementary tables. Genes are given as human symbols even where the study used another organism, and not in the table's order.

Genes (10): ATP5PF F10 F11 F12 F2 F3 F5 F7 F8 F9
Column: 41598_2025_Article_13782.nxml-Table_3-ID

Paper: PMC12485195
